Paper: PMC4758274
Gene lists read by software from the paper's tables and supplementary files (Rummagene). Names were converted to human gene symbols, whatever the organism studied; row order is not kept.

Column: mmr-12-06-7915.nxml--Gene_lncRNA
Caption: exhibiting the greatest significant differences in expression between ICC and non-tumorous tissues were screened (**Table I**)  Genes and lncRNAs with the most significantly different expression levels between intrahepatic cholangiocarcinoma and non-tumorous tissues assessed by bioinformatics analysisNR1I3CYP2A13HGFACCYP4A22FAM99ACPS1-IT1HAO2APOFGYS2APOA5GLYATMASP2ADRA1APRODH2ABCB11APOMCYP8B1SLC27A5C3P1SULT2A1CCL16F13BARG1FETUBSPP2CPS1
Genes (23): ABCB11 ADRA1A APOA5 APOF APOM ARG1 CCL16 CPS1 CYP2A13 CYP4A22 CYP8B1 F13B FETUB GLYAT GYS2 HAO2 HGFAC MASP2 NR1I3 PRODH2 SLC27A5 SPP2 SULT2A1
